Paper: PMC9082853 (part 4 of 4)
Source: Rummagene, which extracts columns of genes from supplementary tables. Genes are given as human symbols even where the study used another organism, and not in the table's order.

Column: 12859_2022_4706_MOESM4_ESM.txt--gene
Caption: the distance from that strongest metabolite QTL to the unique interacting gene (Additional file **4**)  Additional file4. mqtl distances and meta data this work
Genes (167): UMPS, DPYD, ATP1B4, NPL, SLC1A4, NT5E, SLC22A16, GM2A, TPMT, BBOX1, MOCOS, XDH, SLCO1B1, SULT2B1, PAFAH1B2, ATP8B3, ALDH2, BHMT, PLEKHA8, PLA2G7, HK3, GOT2, OPLAH, CPT2, GPX3, ABCG2, SLC12A5, CYP7A1, BCAT1, ODC1, CBS, GBA3, KLKB1, SMPD1, HPD, FADS1, AVPI1, SLC27A6, GLA, BLVRB, HMOX1, SLC7A4, AOX1, PLA2G4B, HSD17B2, CES1, PAH, PSPH, MTTP, CPS1, TREH, LARS2, ART3, HARS2, CP, NR1I2, AHCYL2, GPR18, UGT1A1, CUBN, A4GALT, PRODH, GPI, ESR2, LIPC, GUSB, LIPG, CYP27A1, KYNU, D2HGDH, AGXT, DGKA, BLVRA, SLC3A2, SLC7A8, ARG1, P4HB, PLOD1, CRAT, PKM, SHBG, PLD4, RHO, SMPD2, THRA, F5, SLC22A4, SLC10A2, CHRNA2, AS3MT, SLC6A12, MSRA, STS, KCNIP1, ACOT8, PGR, ALLC, AFMID, LCAT, SERPINA7, PPARD, LCT, DDC, PLA2G12B, DOT1L, TDO2, PAOX, CD320, SARDH, CHDH, P2RY12, GRIN3B, SLC13A4, PLA2G10, ETNK2, EGF, PLB1, SOAT2, LALBA, PYGL, CTNNB1, CYP46A1, CEL, COMT, CHRNA9, UCK1, OLAH, OGFOD1, ASPH, ABCB1, SLC16A10, FADS2, AGMAT, SLC38A3, ASAH2, PNPLA4, UPB1, MOGAT3, CYP21A2, PNP, SLC6A9, SLC25A20, HSD17B3, PLA2G1B, CYP3A4, ARG2, DAO, THRB, SLC10A1, TTR, ACSM2B, SGMS1, MOGAT2, HAL, MGLL, TCN1, SPTLC2, EGLN3, DIO1, DDAH1, ABCC2, GSTP1, L2HGDH, CA2, NDUFV2, ALB, CYP2D6
